Paper: PMC11789227
Source: Rummagene, which extracts columns of genes from supplementary tables. Genes are given as human symbols even where the study used another organism, and not in the table's order.

Column: IANN_57_2457520.nxml-Table_1-Factor
Genes (6): SOX6, SOX11, SOX2, SOX4, SOX8, SOX5
